Source: Rummagene, which extracts columns of genes from supplementary tables. Genes are given as human symbols even where the study used another organism, and not in the table's order.

Genes (1012): AACS AAR2 ABCA1 ABCA2 ABHD13 ABHD17A ABHD2 ABTB1 ACTB ACTN4 ACVR2B ADAM19 ADAMTS1 ADAMTS13 ADAMTS16 ADAR ADCY9 ADD1 ADGRF3 ADI1 ADORA1 AFMID AHCTF1 AHCYL2 AKAP12 AKAP19 AKAP5 AKT3 ALDH1A1 ALDOA ALG10 ALOX5 ALPK3 AMER2 AMIGO3 ANKH ANKRD6 ANKZF1 ANO3 ANO4 ANP32E ANXA1 ANXA2 AP1G2 APC APC2 APOL2 AQP4 ARB2A ARF6 ARFGAP1 ARHGAP20 ARHGAP21 ARHGAP6 ARID1A ARK2C ARL6IP1 ARMCX3 ARPP19 ARSG ASB1 ASTN2 ASXL1 ATF1 ATG2A ATMIN ATP11C ATP23 ATP5F1B ATP5F1E ATP6V1F ATP9B ATRNL1 AVIL B3GAT1 B3GNT5 B4GALT5 BAALC BACH1 BBS10 BCAN BCAT1 BDNF BHLHE41 BLM BLOC1S6 BMERB1 BMI1 BMPR1A BRCA1 BSN BTBD10 C11orf87 C17orf107 C1QL3 C1QTNF3 C1QTNF4 C21orf91 C3 C8orf34 CAB39L CABLES2 CABYR CACNA1E CACNG4 CALB2 CALM2 CALML4 CAMKK2 CAPZA1 CCDC175 CCDC69 CCDC85B CCDC92 CCNJL CCSAP CCSER1 CCT5 CCZ1 CD59 CD81 CD99L2 CDC50A CDCP1 CDH10 CDH12 CDH24 CDH7 CDH8 CDK5R2 CDK6 CDK8 CDKL5 CDV3 CEBPG CENPT CEP295 CEP41 CEP85L CERCAM CFH CFL2 CHGB CHL1 CHRD CHRM1 CHRNA6 CHRNB2 CHST15 CHTF8 CILP CIPC CKAP2 CLDN12 CLDN18 CLDN5 CLIC4 CLSTN2 CMTM1 CMTM6 CMTM7 CNOT7 CNR1 CNTLN CNTNAP1 COBL COG7 COL18A1 COL27A1 COL7A1 COLGALT2 COMMD5 CORO6 COXFA4 CPNE6 CPNE9 CRAMP1 CREG2 CRLF3 CROCC CRTC1 CRYM CSMD1 CSMD2 CST3 CTDSP2 CTDSPL CTIF CX3CR1 CXXC5 CYB561D1 CYC1 CYP1B1 CYP2D6 CYP39A1 CYP7B1 CYRIA CZIB DAPK3 DCAF16 DCAF5 DCHS1 DCP2 DCT DCUN1D3 DDIT3 DDIT4 DDX20 DDX28 DEK DENND2B DEPP1 DGKA DGKZ DHCR24 DHDDS DHX32 DIDO1 DIRAS1 DISP1 DKK3 DNAH1 DNAH10 DNAH7 DNAJC8 DRP2 DSTYK DTD1 DUS1L DUSP1 DUSP3 DZIP1 DZIP1L EDEM1 EDNRB EEF1A1 EFNA1 EFR3A EFS EGR3 EIF2AK2 EIF2D EIF4H EIF5A ELAPOR1 ELOVL7 ELP1 ENC1 ENGASE EPB41L5 EPB42 EPHA4 EPHA6 EPHA7 EPHA8 ERRFI1 ESR1 ESYT3 ETNK1 FAAH FABP7 FAIM2 FAM107B FAM163B FAM168B FAM219A FAM50B FANCM FASN FBXL8 FBXO41 FBXO44 FEM1A FGD6 FGF13 FGFR3 FHDC1 FHOD1 FILIP1L FLRT3 FN3KRP FOXG1 FOXN3 FOXO3 FRAS1 FRAT1 FRAT2 FREM3 FTH1 FTL GABARAP GABARAPL1 GABBR2 GABRA1 GABRA4 GABRB3 GABRG2 GALNT5 GAS7 GASK1B GCA GDA GEMIN4 GJA1 GJC1 GLI1 GLRA2 GLS2 GLUD2 GNG4 GNG7 GOLGA7B GPATCH8 GPCPD1 GPD2 GPR22 GPR68 GPR75 GPR83 GPR85 GPRIN3 GPX3 GREB1L GRIN3A GSAP GSE1 GSTM3 GUCD1 GUCY2D H1-2 H2AC1 H2AC20 H4C8 HAPLN4 HDHD2 HEPACAM HERPUD2 HIC2 HIF3A HIPK4 HIVEP1 HIVEP2 HLA-C HLF HMCN1 HNRNPH2 HRNR HS3ST1 HS6ST3 HSD17B11 HSF4 HSPA13 HSPA1A HSPA1B HSPB7 HSPH1 HTR2A HTR5A HTRA1 HTT HYCC2 HYDIN ICA1L IDH2 IFNLR1 IFT38 ILF2 INCENP ING3 INKA2 INPPL1 IPCEF1 IQSEC3 IRAK3 IRF2 IRF2BP1 IRF2BPL IRF6 IRS1 ISCA1 ISCU ITGA11 IVD JMJD8 JMY JOSD1 JUN KAZN KBTBD6 KCNA1 KCNB1 KCNC1 KCNC2 KCND3 KCNH7 KCNIP1 KCNJ10 KCNJ12 KCNJ16 KCNK10 KCNK9 KCNQ3 KCNQ5 KCNV1 KCTD20 KIAA0232 KIAA0408 KIAA0513 KIAA0930 KIAA1549L KIF3C KLF12 KLHDC8A KLHL3 KMT2A KNTC1 KRAS KRT39 KRT40 LAMB1 LAMC2 LANCL1 LANCL2 LASP1 LCAT LCN2 LDHB LDLRAD3 LDLRAD4 LEPR LGI2 LIG4 LIN7C LIX1 LMO3 LMO4 LNX1 LRATD2 LRP4 LRP8 LRRC4C LRRC7 LRRC8A LRRC8B LSM12 LSS LTBP3 LY6H LYNX1 LYRM2 MAB21L1 MAF MAGED4 MAGED4B MAML3 MAN1B1 MAP1A MAP1B MAP1LC3B MAP2 MAP3K4 MAP3K6 MAP7D1 MAPK14 MAPK8 MAPRE2 MAPT MAST1 MATR3 MBP MCAM MCM7 MDGA1 MECP2 MED15 MED26 MEF2C METTL24 MFAP3L MFF MGAT1 MGAT4A MIA3 MICAL1 MICU1 MINAR1 MLC1 MLH3 MLLT11 MMP16 MMP2 MMP24 MOB1B MPC2 MPP4 MPRIP MRAP2 MREG MRPL19 MRPL49 MRTFB MSMO1 MSRB3 MSTO1 MTCL2 MTMR9 MTTP MTURN MXD4 MYADM MYCBPAP MYL6 MYLK3 MYO5B MYO5C MYO9B NACC2 NAMPT NAP1L1 NAP1L2 NCALD NCAPH2 NCR3LG1 NDEL1 NDFIP2 NDST4 NDUFB2 NEBL NECAB2 NECAP1 NELFA NETO1 NETO2 NEUROD1 NEUROD2 NEUROD6 NFASC NHSL1 NINL NIPAL2 NKAIN4 NLGN4Y NLK NMNAT2 NMRK1 NPAS4 NPM2 NPR1 NPTX1 NR2C2 NR4A1 NRGN NRIP2 NRIP3 NRP2 NSG1 NSMF NT5DC3 NTS NUAK1 NUDCD3 NUDT21 NUDT4 NUP133 NUP35 NUP50 NUS1 OGFRL1 OGN OPRL1 OPRM1 OTUD4 PABPC1 PABPC1L2B PAFAH1B1 PAIP1 PAK2 PARP4 PBX2 PCBD1 PCBP1 PCDH10 PCDH9 PCDHB11 PCLO PCP2 PCSK9 PDE2A PDS5A PDXK PDZK1 PEA15 PEF1 PELI3 PENK PER1 PEX19 PEX5L PGAM1 PGAP1 PGPEP1 PHACTR1 PHB2 PHC1 PHF10 PHTF1 PIAS2 PIEZO1 PINK1 PIP5K1C PIWIL4 PKDCC PKM PLAAT1 PLAG1 PLAGL2 PLCB1 PLCXD3 PLEKHB2 PLOD2 PLPP4 PLPP6 PLPPR4 PMP22 POLE POLR1F PON2 PPDPF PPP1CA PPP1CC PPP1R3C PPP1R9A PPP2CA PRDM2 PRDX3 PRDX6 PRICKLE2 PRKCA PRKCB PROS1 PROSER1 PRR12 PRR35 PRRT3 PRUNE2 PSKH1 PSMC1 PSMD14 PSME3IP1 PTBP3 PTCH1 PTCHD1 PTGES3 PTMA PTPN11 PTPN23 PTPRO PXN PYGM QKI QRICH2 RAB18 RAB1A RAB33B RAB37 RAB39B RAB3A RAB43 RAB4A RAB6A RAB6B RAB7A RAC1 RAD1 RALGAPA1 RANBP1 RAP2B RAPGEF5 RARS2 RASGRF1 RASGRP1 RASL11B RASSF4 RASSF8 RBAK RBM38 RBMXL1 RC3H1 RCAN3 REPIN1 REPS2 RFX7 RGCC RGN RGS22 RGS4 RHBDD1 RHBG RHOB RHOJ RIMBP3C RIMS3 RIN1 RIOX2 RLF RNF11 RNF141 RNF144B RNF146 RNF17 RNF182 RNF185 RNF44 ROR1 RPH3A RPL18 RPL18A RPL19 RPL26 RPL3 RPL35 RPL37A RPL6 RPL7L1 RPLP1 RPLP2 RPS15 RPS16 RPS17 RPS24 RPS29 RPS4X RPS6 RPS7 RPS8 RRAGA RSKR RTL10 RTL8A RTN3 RTN4 RTN4R RUNDC1 RXFP1 RYBP S100B SAFB2 SATB2 SBK1 SCAMP1 SCARB2 SCART1 SCD SCG5 SCN2B SCN3B SCNN1D SCNN1G SCRN1 SCYL2 SDK1 SEC24D SEC62 SELENOT SEMA6C SEMA6D SEPHS2 SEPTIN5 SEPTIN9 SERINC2 SERPINH1 SFRP1 SGTB SH3PXD2B SHISA5 SHISAL1 SHLD2 SHPK SHQ1 SHROOM1 SHROOM2 SKI SKP1 SLC13A4 SLC19A2 SLC1A2 SLC24A4 SLC26A2 SLC26A8 SLC2A13 SLC35E2B SLC35F1 SLC35F3 SLC35F6 SLC44A1 SLC46A1 SLC5A4 SLC7A2 SLC7A4 SLC8A1 SLCO4A1 SLF1 SLIT1 SLITRK1 SLITRK5 SMAD5 SMIM15 SMN1 SMN2 SMS SMTN SNCB SNED1 SNTG2 SNX30 SOCS5 SORCS1 SOX12 SOX2 SP1 SPAG9 SPARC SPARCL1 SPATA2 SPATA2L SPCS3 SPHKAP SPIDR SPIN1 SPOCK1 SPON2 SQLE SRGAP2C SRP9 SRSF1 SSR3 SSTR2 ST3GAL5 ST6GAL1 ST6GALNAC5 ST7L STEAP2 STK11IP STK39 STMN2 STPG1 SVEP1 SVOP SYNDIG1L SYNPO SYT16 SYT4 SYT7 SYTL1 TACC2 TAF1C TAF5L TANC2 TBC1D30 TBC1D5 TBCEL TCAF1 TCAIM TCEAL8 TCF20 TENM4 TERF1 TGFBR1 TGOLN2 THAP11 THBS1 THEM6 TIMCC TIMM10B TLCD4 TLK2 TLNRD1 TMC6 TMCC3 TMEM106C TMEM127 TMEM135 TMEM143 TMEM167A TMEM181 TMEM59L TMOD3 TMT1A TNFAIP3 TNFRSF21 TNXB TOB2 TOMM20 TOMM6 TONSL TPI1 TPPP TPST1 TPT1 TRABD2A TRAF1 TRIM11 TRIM13 TRIM17 TRIM32 TRIM67 TRMT11 TRPC3 TRPV1 TRPV6 TSC1 TSGA10IP TSPAN10 TSPAN18 TSPY2 TTN TTPAL TTR TUB TUBB TUBB4A TWSG1 TXNDC12 TYW5 UBAP1 UBE2K UBE2N UBTD1 UPP1 URI1 USF3 USP31 USP45 USP6 UST UTP18 VN1R1 VPS26B VPS36 VSNL1 VXN WASHC1 WASL WHRN WRN XK XKR4 YTHDF1 YWHAH ZBTB40 ZBTB5 ZBTB7A ZBTB8A ZC3H11A ZC3H15 ZCCHC12 ZDBF2 ZDHHC2 ZFP14 ZFP36L2 ZFPM2 ZFY ZFYVE28 ZFYVE9 ZIC1 ZKSCAN1 ZKSCAN8 ZNF107 ZNF124 ZNF135 ZNF136 ZNF16 ZNF211 ZNF24 ZNF254 ZNF292 ZNF302 ZNF316 ZNF320 ZNF322 ZNF329 ZNF33A ZNF37A ZNF395 ZNF44 ZNF462 ZNF470 ZNF471 ZNF473 ZNF485 ZNF493 ZNF518B ZNF543 ZNF544 ZNF562 ZNF581 ZNF594 ZNF605 ZNF629 ZNF660 ZNF662 ZNF664 ZNF7 ZNF704 ZNF770 ZNF772 ZNF790 ZNF804B ZNF831 ZNF835 ZNRF3 ZP2
Column: pcbi.1000843.s024.xls-Genes-Table_S6_Species-specific_Genes
Caption: Following this procedure, we identified 118 genes with human-specific expression in both human samples (**Table S6**)  Species-specific Genes(0.13 MB XLS)  Click here for additional data file

Paper: PMC2895644
